Paper: PMC1555579
Gene lists read by software from the paper's tables and supplementary files (Rummagene). Names were converted to human gene symbols, whatever the organism studied; row order is not kept.

Column: 1471-2121-7-31.nxml--RefSeq_Accession
Caption: followed by 40 cycles at 95°C for 60 seconds, 55°C for 30 seconds, and 7**2**TBL1XIRA1NCOR1NCOR2GAPD
Genes (5): TBL1XR1, NCOR1, GAPDH, TBL1X, NCOR2
